Gene lists read by software from the paper's tables and supplementary files (Rummagene). Names were converted to human gene symbols, whatever the organism studied; row order is not kept.

Genes (7): JUN MAP2K7 MAP3K1 MAP3K2 MAP4K4 MAPKBP1 NFAT5
Column: 41418_2018_63_MOESM21_ESM.xlsx-Sheet1-Supplementary_Table_S5_Selected_miRNA-target_pairs_for_luciferase_reporter_assay
Caption: more than twofold changes both in the small RNA-sequencing and RT-qPCR data (Supplementary Table S**5**)  Supplementary Table S5

Genes (10): JUN MAP2K4 MAP2K7 MAP3K1 MAP3K2 MAP4K3 MAP4K4 MAPKBP1 NFAT5 NFATC3
Column: 41418_2018_63_MOESM20_ESM.xlsx-Sheet1-Supplementary_Table_S4_miRNAs_that_target_the_JNK_MAPK_signaling_pathway
Caption: localization, the phosphorus metabolic process, and the phosphate metabolic process during C2C12 differentiation (Fig. **4**)  Supplementary Table S4

Paper: PMC6143622
